Paper: PMC11163699
Source: Rummagene, which extracts columns of genes from supplementary tables. Genes are given as human symbols even where the study used another organism, and not in the table's order.

Column: 12863_2024_1233_MOESM1_ESM.xlsx-Table_S4-Table_S4_The_associated_genes_with_IL1B_to_accomplish_its_function_demonstrated_by_GeneMANIA
Genes (20): A2M, CASP1, HMGB1, IL18, IL1A, IL1R1, IL1R2, IL1RAP, IL1RN, IL33R, IRAK3, IRAK4, MAP3K3, MAPK8IP2, NLRP7, SQSTM1, TICAM2, TOLLIP, TRIM16, UBE2N

Column: 12863_2024_1233_MOESM1_ESM.xlsx-Table_S4-Unnamed_1
Genes (17): A2M, CASP1, HMGB1, IL18, IL1A, IL1B, IL1R1, IL1R2, IL1RAP, IL1RN, IL33R, IRAK3, IRAK4, MAP3K3, SQSTM1, TICAM2, TOLLIP
